Paper: PMC7297532
Gene lists read by software from the paper's tables and supplementary files (Rummagene). Names were converted to human gene symbols, whatever the organism studied; row order is not kept.

Column: elife-56962.nxml--Abbreviation
Caption: so far (Benjamin and Kemenes, 2020), encoded by genes involved in various regulatory processes (**Table 1**)  List of some of the most important (neuro)peptides identified in L. stagnalisCDCHFMRF-NPYdia 1, dia 2MIPsSISSCPMIPPACAP-likeCREB 1 CREB 2Gred GpxCATSODHSP70MDMAIF-1
Genes (9): AIF1, CAT, CDK20, HSPA1A, MIP, NPY, PDGFB, SLURP1, SOD1
